Paper: PMC8555438
Source: Rummagene, which extracts columns of genes from supplementary tables. Genes are given as human symbols even where the study used another organism, and not in the table's order.

Column: main.nxml--Target_gene
Caption: target genes of DEmiRNAs matched with crucial genes related to the development of WB (**Table 4**)  The interactions between the candidate miRNA-target genes related to WB by comparison between the results of the present and previous studiesLipid metabolismADIPOQPDK4Collagen metabolismCOL27A1COL3A1COL4A1COL4A2COL5A1COL6A2COL6A3COL9A1Energy metabolismPRKAG2TIGARSTAT3HDAC4LDHALDHBHypoxia and oxidative stressHIF1APOSTNVascular developmentSERPINE2THBS1SDK1Myofiber degeneration and regenerationTNFRSF1ADCNHSPD1PLCD1MMP16
Genes (26): COL5A1 LDHB COL6A2 HSPD1 COL9A1 TIGAR DCN HDAC4 COL4A1 HIF1A PRKAG2 COL3A1 THBS1 TNFRSF1A MMP16 COL6A3 COL27A1 POSTN ADIPOQ STAT3 SDK1 COL4A2 PDK4 LDHA SERPINE2 PLCD1

Column: mmc4.xlsx-Sheet1-Unnamed_1
Genes (1403): ZNF639 TMEM186 DKK2 ARPC5 KCTD8 PHC1 MAST3 CCNE2 JARID2 WBP1L ATP1B1 NR3C2 TDP2 SGPL1 OXSR1 LY96 GLP2R MMP13 TMCC3 SS18L1 WDR44 ALDH1A2 CDK2AP1 MFAP3 PDS5B ETV1 ABCB5 APOLD1 SMPDL3A IP6K2 ZC3H3 SCG3 RRAD IKZF5 PRKG2 PRRX1 MAP3K3 NRXN1 ISY1 MAD2L1BP HOXA4 PRKD1 TAGLN3 TYW3 ESF1 LGALS8 CCDC93 GUSB REEP3 SOSTDC1 CRIM1 IFNGR2 PTPRS SLC25A1 MYLIP SLC35B3 AACS TMEM86A MSANTD4 UBE2V1 UBIAD1 STMN1 VAPB STAT3 LTN1 FNDC3B PTBP2 SS18 ACTR1A TCP11L1 NUDT19 STK26 GAREM1 SCYL3 PLPP3 GTF2A1L MBNL1 INO80C LONP2 PLS3 RALBP1 PTP4A1 LEO1 NTPCR CD99L2 SLC25A13 CTBS GABRD SGK1 TECPR2 RAB35 KCTD20 PRKAG2 GBE1 STK17A COL3A1 RLIM SPTBN1 ACVR1B MTMR4 BAK1 SAMTOR HNRNPA2B1 CGRRF1 OLFM3 CRTAM SLC31A1 MEOX2 SEC61A2 OLFML1 TRAPPC2 PEX2 ITGB3BP HIPK3 SMARCD3 TCEANC2 SLC38A2 PIP4K2A PEDS1 AK5 PCMT1 EIF4G2 MLF1 IGSF11 ST3GAL6 ERG MASTL VEGFC LEPROTL1 RAB12 FGF13 WRN ATP4B PDZD8 DCX CCNA2 SOS2 CAPN10 VSTM4 GHITM LRP11 PROM1 TNFRSF1B TOR2A SH3GL1 DAZAP1 SUMF1 ALDH5A1 GRTP1 NFASC GTPBP1 CCDC92 NHLRC2 SRF CCDC43 ADD1 PDK4 WLS CD44 PDZD11 EEF1AKMT1 PI4K2B PODXL2 FAAP24 TPX2 SH2D1A PNPLA3 ZDHHC3 DEGS1 GNPTAB INO80 GCAT ST3GAL2 ARID4A SLC38A4 ART4 ERLIN1 KLHL27 WWC1 SLC34A2 STON1 IFT27 AGO3 MIB1 CCR7 CCDC127 TMEM182 TRIB2 C1QA CBFA2T3 ZC4H2 IRAK2 PSEN1 FSBP PIK3R3 PARVB ATXN10 SLC24A3 SELENOS IFT140 PNLDC1 TANGO2 CANX RBM33 FBLN1 RPN2 EFL1 PDLIM1 TFDP2 UTRN B4GALT6 SASS6 TUBGCP3 RB1 CAMKMT SEC24C GSKIP GREB1L RSU1 CLK2 DLX3 RAB11FIP4 DDX3X SLC75A1 NUBPL BIN1 LZIC REEP2 CX3CR1 SCHIP1 TMEM135 RASSF3 ASH1L CALM1 BARX1 KYNU SHROOM2 MAP6 RNF207 WWP1 BATF3 OARD1 RFFL UFSP2 ADORA1 ABLIM2 CBLN2 OPRL1 RHPN2 ABHD2 COL9A1 TRA2B CRISPLD1 MLC1 MRPL22 PDIA4 TMED2 MPPED1 RRN3 CLDND1 USP31 TIGAR EFR3A RAD52 PKNOX1 LOXL2 PCGF5 GLMN IKBIP TMLHE PNRC2 ANKRD46 DNAL1 WEE1 MAD2L2 IPPK HYCC1 FGFR3 MKRN2OS SUMO2 CHIC2 KCNK2 SLC38A12 RTN4 ARFGAP3 RRP36 ARF1 AEBP2 FXR1 GAB1 SLC41A2 MBTPS2 RALGAPA1 LRP12 TRIAP1 TAGAP LDHB SLC37A3 LDAF1 N4BP2L1 GPR137B ZNF385C UGP2 ZNF800 IL20RA CYP2U1 DPYSL3 BIRC7 SPSB1 PARN DESI2 VGLL2 GJA1 TCF3 MEAK7 AGA SERTAD2 LYN CHAC2 RAB3A UBR7 SF3A3 PUS1 ING3 STRADB UPF1 TEAD1 PDGFD KLF11 GORASP2 CDH8 IFT20 SNAP91 ZCCHC10 EGR1 MOSPD1 KDM5B GFOD2 ARFIP1 BCHE VAMP4 ARL2BP POLR1B CKAP2 KLF6 FHL1 KBTBD8 MBTD1 RGS1 RPE65 SH3BGRL COPA FOXO1 ZC3HAV1 MCEE RND3 CHORDC1 WFDC1 PPM1M PRMT2IP STAG2 GTF2A1 SMAP1 TMEM63A WDHD1 C1GALT1C1 BNIP3L CNTN2 DIO2 BORA SWT1 GPR19 GOLGA5 HINT3 RAB22A PHTF2 DNTT PDCD1 GLI2 PITRM1 IL22RA2 CPA6 RECQL5 SYCE3 TOP1MT SLC2A5 CPM MBNL2 CCDC117 FLCN SLC24A4 ARHGAP29 RORA PHYHIPL CADM1 DEPDC7 OCRL EPB41 EEIG1 DVL1 APOBEC2 RAB8A MRPS34 F13A1 FGD3 TRMT5 SLC16A9 NAA25 SCD5 FAM168B PPIF RALA WDR86 SYT11 NOP16 NPAS3 ELL TMEM129 CERCAM CHIC1 GPBP1L1 BRD1 SPRYD7 B3GNT5 YTHDF1 F3 INO80D LAPTM5 COMMD9 CA10 RCAN1 ORMDL3 SDC2 KCNK4 SCNN1A ATP13A3 SSPN SLC9A2 RELL1 SLC15A1 CAB39 SERPINE2 MET NABP1 DDB2 SLC25A20 CEP55 POLN NME5 TCOF1 DNAJC10 TULP3 KHDRBS1 CLSPN DBNDD2 RBM11 TNIP2 HSD17B12 CNOT6 IL33R TMEM144 LIN54 ZFP91 DHCR24 MAPK10 SEC24B ZFYVE1 CMPK1 ANKRD26 SCOC NR2E1 TPD52L2 RNF123 PDE3B PRR5 ARCN1 NUCB2 SRSF10 PARK7 GXYLT2 GPATCH11 GRIA1 ACSL1 MYEF2 SLC27A1 SLC23A2 ASB13 CXCL14 APP ANKDD1A RNF34 BDNF ADIPOQ FHIP2A LAMP1 HPCAL1 RNF128 STK38 STX2 ATP6V1A DHX30 MED7 ANK3 LDHA DCLK1 TP63 DEGS2 PACC1 POLL RHOB KLHL4 TTLL1 FAM180A PSMD9 SESTD1 EML6 PEX3 SLC35F5 CRTAP SFR1 EEIG2 KIAA0753 IFT81 DFFA KLHDC3 TNFRSF19 ARRDC2 TMEM164 PPP4R2 TMPO MFN1 XK PPP2R2D IFIH1 ADNP HEMK1 PCDHGC3 LHFPL5 LRGUK LIG4 PRDM11 NDUFB10 USP34 CDS2 CD200 TMEM259 TRIM9 MRPS33 DEK CKB BLMH MSMO1 PITPNM3 PLEKHF2 UBE2J1 USP3 GREM2 RALGPS2 STK4 MYBL1 CACUL1 MTFR1 PSMD1 DNAJB9 CAPZA2 RNASEH1 MTUS1 LRRN1 PABIR1 UCK1 PMS1 ANKRD22 DPF3 RNPC3 MSRB3 LUC7L2 HAPSTR1 CYB5A COMMD2 MKLN1 PPP1R9B NSG1 QPCT CAND1 GINM1 IRAG1 HABP2 MYL12B GPNMB MTX2 CAMK2D CEBPG LMO2 MAP2K1 RAB5A LIMS1 QSER1 CYSLTR2 SRGAP2 CDC42EP3 GOLGA3 MTM1 NIBAN1 RAB3IP IREB2 ADAM17 KRIT1 MCF2L2 SALL1 RPTOR KCNMA1 ESRP2 TNFRSF1A UNKL LGI2 GDPD5 TMEM33 RGS13 ZFHX3 TOR1AIP2 MED28 EEFSEC TCF7L2 PRSS23 AWAT1 RPL15 RAB10 COMMD5 SSX2IP ZBTB38 ROCK1 EMC7 HNRNPAB FUT9 MOB4 MXRA7 LRCH2 MAPRE2 TSHZ2 MARK3 CERS5 OGFOD1 SMIM19 SMCO4 BCAS3 RAB14 NADSYN1 ABHD3 IKZF2 BNIP1 RDH10 KCNG4 GLCCI1 BORCS5 OC90 TNFSF10 SLC35H1 VCF1 HAO1 SPEG IFT57 MAT2B RC3H1 FOXK1 RAPGEF2 CREBBP COLEC10 SRSF3 DUSP10 SLC39A9 MCOLN2 GTF2E2 RFX2 HBP1 PAICS TOPAZ1 WIPF1 SKP1 XPO6 KLHL15 CSF1R KDSR INSIG2 NUMB PHIP PDGFB TMBIM4 MYF6 SDK1 SHISA2 MAP2K4 KIF18A PLEKHA1 LAMTOR3 HTATSF1 SYNCRIP GOLGA7 ST7L YWHAB CUL5 DYNC1LI2 AMDHD2 ZDHHC22 EDC3 NARF DOCK5 TDG FZD4 RIPPLY3 GOLGB1 EPCAM PLCB4 TBP YPEL2 GNB1 SCIN CRLF2 LMBRD1 TANK ADH1C P2RY8 ABCG1 COL5A1 POLD3 ARHGAP15 WDFY1 PIGL MFSD1 CHD7 TRIM59 USP25 GALNT12 RAP1GDS1 AQP4 NPL PTTG1IP MCTS1 YWHAG TNFSF13B KIT FASN ZER1 PTBP1 RNF111 JAZF1 MBL2 XG SAXO6 SLC35A1 ZRANB2 CEP126 ATP11B ENTPD1 MBNL3 GPR162 SORD SFRP4 CCND2 ARVCF MAFB B9D1 WSB1 PPP3CB RHEB FHOD3 IRF4 LHX1 RGS16 BARD1 TIMP4 SMYD1 TUBB2B FBXW5 PTPRA ASB6 HIBADH ZBTB2 EFNB1 RAB9A CIB2 BAZ1B DNAJB14 RHOBTB1 ARHGEF12 TIAL1 UBASH3A TM2D1 UBE2N ALDH1A3 KRT6A SLC25A42 GBP1 CACFD1 PRKCA API5 ERMARD AQP11 HGF EOGT OSBPL2 MTMR8 FADS2 CCNG1 RPRD1A PALS1 CFLAR COMP VPS37B HSF2BP KLF12 MIEN1 CLN8 MOSPD2 FAR1 EZR GORASP1 ACOX3 SFPQ ERRFI1 HPS5 PSEN2 PLCD1 PTN BFAR PPP6R3 TNFRSF21 CDCA7L ACOT4 PARP4 PTGR3 BID SDF2L1 FNBP1L DNAJC11 FBXW2 CHRNA7 SOCS4 GID8 USP45 SGMS2 ABHD13 PMP22 OAZ2 CPSF3 BCL2 STX10 LRRC17 SGCB ZEB1 YME1L1 CSTF3 PSMD13 SNAP25 GOLM2 PLP1 AQP9 NOS2 ASAH1 PDC ABCF2 NUDT9 CNTD1 SYNGR2 SNAP47 ERN1 DAB1 PEMT STAT1 ATPSCKMT RRP1B ARFGAP1 TMEM229B MAP3K8 CCND3 BTG2 MIA3 TOB2 DUSP7 C12orf75 SCYL2 COL4A1 TERF2IP GFPT1 GAPVD1 USP1 APLN AP1S2 DLGAP4 EIF1 LIN7C KBTBD2 LRRC42 PM20D1 PRPH2 FBXL3 SIAH3 PAIP2B CLTC RPS19BP1 RBM24 NOVA1 NAV2 MKKS HSDL1 NAIF1 LRRC28 HSPD1 SOCS5 PBLD SMO WDR48 ZDHHC23 IGFBP2 UFM1 NUP58 ARHGAP24 SLC39A13 SRRM1 RGS7 TENT5A DPM1 CCNT2 DCN SFT2D1 FBXO2 PTPN2 WDR18 DNMT3B CD2 BFSP2 LRRTM1 EIF5A GTF3C6 MMP15 SLC10A7 ACTR6 GATA4 SPI1 CKLF NAPG TNFRSF18 SEC24A KCTD9 TMEM131 MCFD2 USP7 SUCLG2 NELFA SFRP1 CRYBA1 AMY1A ELF2 PPFIBP1 RSPO1 RAD21 ABHD18 ZNF687 PXMP4 NUP50 GABPB1 CCNE1 BAG5 TSSC4 DSE PAFAH1B2 TRPC3 NQO2 KATNBL1 SLC35A5 ADAMTS3 PRPSAP2 ZBTB26 NAPEPLD RAC1 APPBP2 RAB33B BET1L CHAF1B LYVE1 RASSF9 NDUFA10 SNX3 UBE2D3 TMEM106C IBTK RUFY2 FAM135A TRAF7 PPP4R3B ABHD4 MEIS1 SACK1D SBDS SEZ6L IRF2 INPP5A SLC7A6OS GTF2H3 CLSTN1 RERG DENR ERP29 CPT2 JPH1 CHP1 CACNA2D1 DENND6A CYRIA VPS36 RABGAP1L SLC7A10 NAA50 HIF1A LRP4 MTERF2 FUCA1 UNC119B SLC7A2 RPIA WDR91 TWF1 SAR1B IL2RB LPAR3 IVD RETREG1 ELOVL5 NATD1 UBE2G1 RRAGC RIC8A VCAM1 WNK1 KLC1 CRIPT ASPNAT TFPI PRCC DCLK3 COL6A2 TBC1D22A PPM1D ATOSA RNF2 EIF6 TMEM165 WDR37 CGGBP1 BMP15 VKORC1L1 DCBLD2 SLC19A1 DAAM1 GDF2 CREBRF TMSB4X FIGNL1 ACTA1 MACC1 PRPSAP1 SMIM14 ZNF521 GEMIN4 PRPF18 AGR3 FBXL8 AGTR2 TMOD3 CAPRIN1 UBE2D1 ZNF706 SELENOT MAGI3 STK24 IMPA1 RARB MMP16 SYNDIG1L SLC32A1 EPDR1 TADA2B ZNF212 SPRY2 ATG7 SMNDC1 C1QTNF6 FDFT1 THBS1 FBXO8 SAMHD1 LMO3 DNAJC3 PTPN1 LYPLA1 PPP1R1C GOSR2 APCDD1 SRP14 C3orf70 MGAT4D LSM14A UNC5C FAM76B PTHLH AGPS TARDBP NCKAP5 NTMT2 VPS41 STXBP6 ANKRD10 WNT2B TCF12 SLC25A36 TSHB FGL2 VIP TAOK1 TRPC6 GLB1 POT1 AIFM2 FBXO7 BAG1 FGF20 IL22 PAX9 ASB3 BBS5 CCSER1 POLR2C SLC25A26 EIF2B3 AFF2 CYP3A4 RASGEF1B ANO5 CEP135 FYTTD1 PPM1G PRKD3 SLX4 GNB5 HDAC4 ZDHHC17 UNC45B EIF2B5 HOXC8 CLMP SYBU RFXAP PLCL2 NRSN1 LZTS1 VAV3 BRWD3 IFT56 SLC18B1 AK4 LZTFL1 CHMP2B PRKAA2 SH3BP2 RTTN B3GAT2 FOXO3 XPO1 SATB1 TMEM65 POGLUT2 RUMY1 YBX3 LDAH ITM2C USP6NL EMG1 BPIFB3 MAP3K9 DPM2 RAP1GAP2 IRS4 YWHAE NR1D2 TAPT1 MIS18A B3GALT2 ENSA JAM3 CUEDC2 DTX4 SLC49A4 ETV6 NCBP2 AAMDC EIF4A2 CTTN HMGB1 CHD2 ARHGAP19 RAB3B NFYA HSPA13 GLRX5 TMEM192 STT3A CHODL LHX8 SIN3B DLG5 ADGRL2 SPOPL SNAPC5 VPS26A HACD1 CTH TXN2 STK40 PPP1R21 DCAF7 GABRA1 ITGB2 POMT2 ELN SOBP TWIST1 SNAP29 LACTB2 TMEM201 RNASEH2B DCTN5 SEC31A CHPF2 FTO USP15 CIRSR VSTM2A TTC7B PPM1B PPP2R5C ARL8B FAM133B TSPAN12 KIF11 MXD1 FGGY SCCPDH ADAM12 TSPAN13 VDAC3 CASZ1 PPP1R3C ITGB3 FN1 CELF1 ZMYND11 CYP4V2 MXRA8 MYH10 VPS18 KDM4B CACNG5 BIVM MAL2 TRIO COL4A2 MAP3K13 NDNF PXYLP1 KDELR3 CNTN5 ANGPT1 IFT46 SPOCK3 POU1F1 WBP4 GASK1B ALDH1L2 GAD1 COL6A3 MMD IL20 ZBTB1 UBE2E3 RPS6KB1 KIF3B EML4 CTNNB1 FOXP2 VRK1 MACROH2A2 UBE2Q2 FGA RRM2 GRK3 KYAT3 GATC TXLNB INTS14 PGP PIH1D2 POFUT1 GTPBP10 SERTM1 PIGF CDK6 SLC2A8 BCO1 PODXL ABHD6 MFF PRP4K VGLL4 WDSUB1 PHF5A MACROH2A1 DCUN1D4 ZNF143 TMEM150C RBM12 S1PR1 EIF3J MED22 HTR1B CFL2 TSPO GATAD1 METTL24 GLRX2 ARL14EP MRPS16 CPSF4 TMX4 RAN GRIA4 EXOC1 AGMO GPATCH2 ZNF280D SLC2A13 INPP5K PTDSS2 NCOA4 AKR1D1 ZFAND1 SEC23B CALR3 HOMER3 ORC5 POSTN LACC1 RPS6KA5 XKR4 ANGEL2 CDC34 KRAS HHLA2 VAMP2 EGFR DERA AP1AR MITD1 TMEM64 CTSZ PARD6B MAD2L1 OSBP KNSTRN BTC DDRGK1 NGF UBE2W TMEM128 BUB1B CAMK1D SLC25A15 CASP3 RNF24 NPY4R AXIN1 PIK3CB RNF141 DHRS7B CDC45 CLVS2 SYN3 MRPS6 YOD1 MAPRE1 DBX2 LRRN4 ZNF704 HACD2 ETS1 PTPRM DYNC1I1 LUC7L3 RGS9BP COL27A1 SLC17A9 RAB30 SYAP1 KCNK17 NFS1
